Paper: PMC7221307
Gene lists read by software from the paper's tables and supplementary files (Rummagene). Names were converted to human gene symbols, whatever the organism studied; row order is not kept.

Column: CAM4-9-3337-s001.docx-0-Gene_ID
Caption: (P4), and the PDX‐derived cell line has been summarized in Table 2 and Table **S1**  Table S1  Click here for additional data file
Genes (21): IDH2 FGFR3 CSF1R FBXW7 KRAS ALK EGFR ERBB4 FLT3 STK11 HRAS APC SMARCB1 TP53 NOTCH1 RET PDGFRA PTEN FGFR1 KDR NRAS
